Source: Rummagene, which extracts columns of genes from supplementary tables. Genes are given as human symbols even where the study used another organism, and not in the table's order.

Genes (26): ADORA1 CCL20 CCN2 CD44 CEBPE COL1A1 CX3CL1 EGF FN1 GCK GDF15 GPC3 GRPR ID1 JAM3 MACROH2A2 MEDAG MMP2 NFE2 NFKBIA NQO1 TGIF2 TLR2 TNF TRPV4 VCAN
Column: cbm-18-750.nxml--Gene
Caption: **Table 4**  Information on 27 genes previously reported to be associated with hyperthermiaNFKBIACCL20TNFGRPRCD44GDF15CX3CL1ID1GCKCEBPEHSPA8P11TRPV4ADORA1CTGFCOL1A1MEDAGGPC3FN1TLR2VCANMMP2NQO1H2AFY2JAM3TGIF2EGFNFE2

Paper: PMC8330527
